Paper: PMC12629909
Gene lists read by software from the paper's tables and supplementary files (Rummagene). Names were converted to human gene symbols, whatever the organism studied; row order is not kept.

Column: AH-2025-9924808.nxml-Table_3-Unnamed_0
Genes (47): KIT, SUZ12, ETNK1, PTPN11, DNMT1, TET2, ASXL2, STAG2, LUC7L2, KMT2A, NOTCH1, NRAS, MPL, GATA2, CSF3R, NPM1, SETBP1, FLT3, CALR, EZH2, CUX1, DDX41, SMC1A, TP53, JAK2, KDM6A, GATA1, RAD21, WT1, KRAS, RUNX1, BCORL1, CEBPA, SRSF2, BCOR, ETV6, SF3B1, U2AF1, ASXL1, BRAF, PHF6, IDH2, SMC3, DNMT3A, CBL, IDH1, ZRSR2
